Paper: PMC12610740
Gene lists read by software from the paper's tables and supplementary files (Rummagene). Names were converted to human gene symbols, whatever the organism studied; row order is not kept.

Column: cancers-17-03540.nxml-Table_2-Unnamed_0
Genes (29): ALK, ARID1A, ATM, BRAF, BRCA1, BRCA2, DNMT3A, EGFR, ERBB2, ERBB4, KMT2C, KMT2D, KRAS, MED12, MET, NF1, NOTCH2, NOTCH3, NTRK1, NTRK3, PIK3CA, RET, SLIT2, SMAD4, STK11, TET2, TP53, TSC2, TSHR
